Gene lists read by software from the paper's tables and supplementary files (Rummagene). Names were converted to human gene symbols, whatever the organism studied; row order is not kept.

Genes (1949): MMUT, ECHS1, GAD1, AK2, LPCAT4, ITGB1, ANGPT1, RPIA, GSTT2B, PTK2B, RGL2, TNFSF10, PRKCD, FGF7, HMGCS2, ADRA2A, YES1, ATP5F1B, LIPG, FGFR2, PDE6H, MGST3, CHKA, SMYD3, KRAS, COQ2, PGP, CASP9, GLUL, ARVCF, ACSL5, FAS, RGL1, PLOD2, MRAS, TANK, CA14, SLC5A11, ABCB5, ALDH18A1, JAK1, AK5, ST3GAL4, CTNND2, MTR, PGD, INSRR, MKNK2, FHIT, ATP4B, TPH2, AKT2, ST3GAL3, GMPR, IGF1, KNG1, SDHD, PDPK1, ADCY9, PDE1A, CSF1, PYCR1, B3GALT6, TECR, FGFR1, NDUFB3, LARGE2, VAPB, ADCY7, CDO1, GCH1, NCAPH, ALDH1A3, SETDB2, NDUFAB1, FGF23, NOX1, FECH, FLT1, CAB39, PPARGC1B, LPIN2, NPL, PLCD1, TKFC, CNDP2, PGAM2, UAP1L1, HAGH, ACO1, PPARG, ITPKA, RPE, SOS1, PPP2R5D, CLIP4, THBS1, FGF21, AMDHD2, ADCY6, PFKFB2, ASPA, ATP1B1, ITPR3, PTPRD, TLN2, ITPKB, HMGCR, PPOX, RRAS, AACS, DPM2, GPHN, CA4, ATP2A1, VAV2, PDGFD, AK6, P4HA1, GPC2, MDH1, PDE3B, CFAP47, IREB2, B3GAT3, ALG13, DAO, RENBP, DSE, PLTP, AMDHD1, PIP5K1C, PRKAR1A, ACSL6, XDH, GATB, RPS6KB1, MTHFD2L, EIF4E2, PTPRS, NT5C2, DTYMK, TMLHE, MCCC2, PNPLA4, BMP8A, CHDH, CKB, PPAT, GPAT2, PRKCA, HACD1, MINPP1, ATP6V1C2, HNMT, EIF4E, MOGAT3, GK, NDST2, JMJD1C, DHRS9, H6PD, PLA2G12A, POU2F1, RAB3A, B3GNT3, SLC27A2, ANKRD31, RAP1A, CERS1, MAP2K6, PCK2, EXTL2, CASP7, KCNMB2, CKMT2, MTFMT, PMM1, GGT5, AMT, ELMOD3, UROC1, ATP6V1C1, HSD17B14, BCKDHA, NDUFB11, MGLL, CA10, PARD6G, GUCY2C, BTD, KMT5A, PI4K2B, NDUFS7, GALNT13, PPARA, SCP2, MAT2B, NDUFS2, MTMR8, MGAT4B, TNF, ELOVL5, SLCO1A2, PCYT1A, SGPP2, AHCY, BLVRB, SLC2A1, ARAP2, RNF157, GNA12, MAP3K7, TRIT1, FRS3, RRM2, MTMR14, CDH3, ACTG1, SCARB1, MVD, TST, RGS14, ENTPD4, GRIN2C, PIGV, PHKA2, MKNK1, VKORC1, MIF, PPP2R5C, LRRC7, COLGALT2, PFKL, ARSB, FABP2, PPP2R2A, CA9, DPYD, FAH, EHHADH, GNA15, MAGI1, IPPK, BCAT1, PFKFB4, STRADB, DOCK1, HSD17B4, FLOT2, DCXR, PCK1, SETD1A, TALDO1, PRKG1, AFF4, ECHDC2, BPIFC, AGL, SLC4A5, ATP5ME, CREM, STAT2, GNAI2, HGSNAT, MEF2C, SRD5A3, MTMR4, NFATC1, TRPC3, GCNT2, DGKD, PGF, PLPP4, OAT, ALG3, PGM2L1, FH, NDUFAF1, UGP2, CLIP3, RIMKLB, RDH10, CHAC1, ST6GALNAC3, GDPD1, SYNJ1, PIGP, TH, DDO, AGPAT1, NME5, SRD5A1, PES1, OSBPL8, ROCK2, AQP8, ADRA2B, ATP2B3, TMEM60, MOCS2, ACADM, MGAT4C, MMAB, UMPS, MAPK12, PIGU, ARSA, PTGS2, ATP6V0D1, LIPT1, INPP5F, ENTPD7, ESD, TYMS, ADSS1, MRI1, ABCG4, VEGFA, DNAL1, RHOC, AUH, LY96, DGKQ, CRYL1, ENOPH1, CD40LG, ASRGL1, CERS5, UGT1A1, ACP1, SRC, HPSE, AASS, CAMK2B, GGCT, GALNT10, PDE1B, SACM1L, ENTPD2, ACSBG2, GALT, ALDH5A1, HDC, NRAS, GNA11, PNP, EFNA1, PPP2R3A, PLPP1, HSPA2, DLST, ADIPOQ, SLC51A, GTF2I, SHPK, PRKD3, MARS1, HMOX2, MET, DAD1, MTHFD1, ADPRM, SYNJ2, ADCY8, RPS6KB2, ABCB11, ENAH, STX1A, PPP2R1A, KMT2A, BPNT1, KCNN2, MTOR, SLC25A29, F2RL1, HAO1, LIAS, STAT3, MLX, UCK2, RFK, NSD2, CHKB, MED20, DOCK2, HYAL1, NPR2, ALAD, NDUFV3, ALDOA, PPP2R2B, GMPPB, RRM1, KDSR, IRF7, PSAT1, PDE2A, CH25H, RAC3, NGF, MPI, PTPN20, PRKCE, HSD17B2, AKT1S1, MAN1A2, ST3GAL6, SRM, HSD17B7, RHEB, LPAR2, CNN3, ITPR1, SIRT5, UCKL1, NT5C3A, BCL2, VAMP1, SETD1B, PRKACA, ENO3, PFKFB1, AK9, TTBK1, NANS, IRS2, TMPRSS3, PDE9A, PIGN, GLCE, UPB1, SELENOI, ADCY5, MGAT5, PPP1CB, CEPT1, ALDH16A1, ACSS1, CDK20, HNF4A, ACP2, HSD17B8, MTMR6, ERBB2, IRS1, PPCDC, PARD3B, RAF1, DGKA, IDH2, CALM3, GFPT1, PIK3R1, SDR16C5, PAFAH1B3, EIF4EBP1, DOLK, GPD1L, GRAP, GALNT12, RAB4B, ST6GALNAC4, ZPR1, PIK3CD, ADRA1A, NSMAF, ATP2B4, RPS6KA1, TAT, BDP1, GAD2, ACAA1, PYGB, RNPEP, PEX1, OTC, OGDH, SH2B2, NDUFB8, ADCY10, KRIT1, MYLK, LPCAT2, CREB3L1, CCND3, ARSG, CANT1, PC, PRKAR2A, ADCY3, PDGFA, ENO4, GPX2, IRF3, FARP2, ASH1L, CHST9, PAPSS2, INPP4A, ATP6V0A1, TRAF3, OXSM, COASY, ITPA, INPP5E, PLD2, SH3BP1, LIPE, TLR2, PNPLA6, RAB14, ATP4A, CBLB, CPT1A, SDHC, RYR2, SHMT1, CNGA2, UXS1, PI4KA, MLYCD, PMVK, SOCS2, HPD, NAGA, ATP2B2, NFKB1, PAFAH1B1, PTBP3, ADORA1, ACACB, AGPAT4, GALNTL6, NDST1, PLA2G2F, NOS2, CHRM3, CBR4, DCTD, HLCS, CERS6, DCK, IRAK1, HPRT1, NDUFA11, ALDH2, FLOT1, PI4K2A, CTNND1, OPLAH, MTMR3, CPOX, RASSF5, PIGW, PRKD2, LRP1, ADA, ELOVL6, PIK3R5, GYG2, NUDT9, AMACR, ARAF, PDHB, GGT7, CUL4B, SLC51B, ALDH9A1, STK11, PDGFRB, ST6GALNAC6, LPL, PLCB3, SMARCD3, DBI, HSP90AA1, PFKFB3, SLC25A20, PPP3CA, APOB, MTHFD1L, NADK, GPX3, STX1B, MBOAT2, HACD4, LCAT, CDS2, ASMTL, ACYP2, ACADSB, ALG9, SLC4A10, GNMT, DPF2, BCHE, PIP4K2B, GAA, ATP5F1C, SIRT6, SMARCD2, RAB10, PRDM6, HSD17B12, ALAS1, ITGB2, SIRT2, FDXACB1, CA12, IKBKG, MAGI2, CNDP1, BCAR1, ABCC8, CA8, MEF2D, MAP2K4, RASGRP1, SIRT7, ACSL4, POMK, NAA80, PDE6B, DBT, GALNT5, LAP3, ARSJ, MTMR7, HMOX1, FABP3, ASAH1, MAT1A, PSMD4, MAZ, ALDH3A2, HPSE2, KYAT3, RYR3, XYLB, ANGPT2, MGST1, POU2F3, EFNA3, ATP5MC1, NEU4, MIB2, GALNT6, NDUFAF6, SPR, PAICS, ATP5PF, NADK2, VAV3, ALG1, GPX4, PGS1, MAPK13, INPP4B, PANK3, ELOVL4, ATP6AP1, ALOX5, ADCY2, CREB3L2, PTGIS, HSPA4, GSK3B, DPAGT1, DNA2, NDUFA2, SPTLC1, VEGFC, SIPA1, STRADA, PCBD1, KMT5B, SLC25A4, SUCLG1, PTGES2, ACOX1, NSD3, GRHPR, GALNT3, MAP3K5, ACTL6A, MTHFD2, TRIB3, RGN, S1PR4, ACADS, GYS2, PLPP2, NDUFS5, NDUFAF2, SLC9A1, PRKG2, NDUFB1, MAN2A2, DGUOK, PAFAH1B2, SNAP23, CAMK2A, PPP1R12C, ZNF516, ARG2, TK2, IGF1R, SPHK1, MAN2A1, LARGE1, PRKCG, MCEE, CAMK2G, ASPDH, HGD, DOCK3, NCF1, PTDSS1, QARS1, TICAM2, UPRT, PPP2R3B, DCTPP1, FPGT, B3GALT2, MAPDA, ELOVL7, NDUFA13, PHOSPHO1, PMPCB, CHSY1, SOCS3, RAPGEF5, ADPGK, UROS, NTPCR, LPAR3, LTC4S, FASLG, RDH5, NDUFV2, GNAL, GGPS1, MECOM, PRKCH, GRIN2A, B4GALT7, PPT1, VDAC1, FPGS, PI4KB, RPN1, ATP6V0E1, ST6GAL1, PDGFRA, PRKAG1, DERA, FGF10, GYG1, PPP1CA, PIK3CG, ACAT1, DOT1L, VAV1, PRKCI, PLPP5, PNPO, NDUFS8, ARAP1, ADRB2, CDC20, ENPP3, GPX8, NCF2, APAF1, HSD17B3, NLRP6, KYNU, CHSY3, TRAF4, ABAT, GNAS, CSF1R, PIGF, GLP1R, ST6GALNAC2, ACOT12, MGAT2, PRKAR2B, NT5C1A, AFDN, LCLAT1, DCT, CTPS2, KMT2E, RPE65, NFE2L2, LRPAP1, GFUS, GRIN1, C8G, ELK1, TAB3, ENPP2, ENTPD3, NDUFB6, DHX33, GANC, NAMPT, CAMKMT, ERN2, DHCR7, AKT1, COQ3, ERBIN, COQ5, BAD, LIPC, PRDX6, SORT1, ALDH1L2, DOCK4, PHKA1, SPTLC2, ATP2A2, PISD, PLA2G6, ODC1, PTBP1, SELP, L2HGDH, PDE4A, PGM2, ALDOB, TIAM2, AQP3, SELE, DOLPP1, NDUFB9, ALAS2, RAP1GAP, FDPS, PDGFB, ATP5F1D, PRDM4, LPCAT3, AOX1, MYH10, PHKB, EGFR, PANK1, MARS2, SKAP1, IRAK4, DDT, PPP1CC, ARPC4, TMEM94, NDUFV1, TRPM4, PEMT, CMPK2, GALC, SH2B1, SREBF2, PPP1R3B, IL11RA, TBC1D4, CBL, ACLY, RAB2A, PFN1, PPP3CC, GCK, ALPL, DHRS3, FAHD1, PDGFC, TRAF1, ATP6V1H, ST3GAL5, TSPO, ROCK1, ABCC4, SCD5, NPC1L1, SQOR, CCNA2, GPT2, AK4, FYB1, CARNMT1, ZNF830, NDUFA5, SC5D, MAP2K7, ACOD1, LYN, HSD11B1, NSD1, SMPD4, DGKZ, SHC3, GSTO1, MAN1C1, HYAL2, TAB1, TRAF2, GALNT16, PRODH2, ERBB3, SDSL, SMARCC2, PLCB2, GALNT11, GDI1, AQP1, ADORA2A, ITPKC, BAAT, ETHE1, RAP1B, SLC2A5, DLAT, GPC6, SLC2A2, NEDD9, NFKB2, UGCG, BRIX1, SMARCA4, KDM1A, ACOT8, S1PR3, SMS, PLCB4, DEGS2, PRKCQ, BDH1, FGF22, GBA2, GMPR2, MBOAT7, ACSL3, ARID1A, GFPT2, NDUFA7, GPKOW, PPP2R5B, PTCD1, AGT, SGPL1, SMYD2, PIK3C2B, SORBS1, NMRK1, SLC9A4, ACYP1, BPNT2, POU2F2, NME3, PAOX, TKTL1, APRT, LACC1, AQP9, EXOC7, SGMS2, ATIC, ATF6B, ELAVL3, ETNK1, PGM5, B3GAT2, HSP90B1, RHOQ, ATP6V1A, ATP1B3, GALNS, MVK, TIAM1, INPP5K, AHCYL1, TKT, NFATC4, IDH3B, SDHB, ENOSF1, NFATC2, ANGPTL3, SGPP1, CREB1, THBS2, FKBP5, NDUFA9, HAL, ATF2, GPCPD1, PLCB1, GSK3A, OCRL, RALB, EZH1, GUK1, ACACA, HMBS, GAPDH, AK7, RIMS1, B3GALNT2, PRKD1, ATF4, CDC42, FGF12, RASGRP2, CASP3, COQ6, SGSH, PIGA, ITPR2, IDNK, PRDM12, TBK1, PIGB, PLIN2, NFKBIA, ACAD8, DDIT3, LAT, CACNA1S, PLCG2, STT3A, GATC, TCIRG1, NDUFB7, AGPS, POMGNT1, RXYLT1, SOCS1, NDUFA6, LIPT2, TLN1, TRAF6, PPP1R12A, FGF16, EFNA5, ABCC9, SIRT3, JMJD7, UROD, AGXT2, PHOSPHO2, MAPK9, OSBPL5, CALML4, NDUFS4, RPS6, RAPH1, PPP2R5E, NT5C, PDE11A, TPK1, ALG6, NME7, VMA22, IL6, RAB4A, PTPN1, PARD6B, EXT1, RPAP3, ALDH4A1, ERO1A, TAF10, MPST, SETD7, ATP1A3, PLA2G4C, FLAD1, PRDM16, VKORC1L1, LYPLA1, GBE1, LPIN3, MIB1, GNPAT, DGKG, ATP6V1B2, SLC25A6, ECHDC1, GPD2, KCNMB1, DUT, RDH8, INPPL1, ETNPPL, PIGK, LDLR, PRKCB, AMPD3, ENO2, KMT2C, ACSBG1, PTGES, SREBF1, ABCA1, SPHK2, ALDH7A1, G6PD, ALDH1A1, EHMT2, DGAT1, CTNNB1, IPMK, DGKK, DGKH, XYLT2, MTM1, SOD2, HADHB, NUDT5, PIGM, ME3, APIP, LBR, SUV39H1, CAMK2D, GDA, ECI2, ALG2, MBOAT1, MYH9, TLR4, PPP1R3G, MTMR1, RPS6KA2, ATP6V1G3, NDUFAF3, ANGPTL4, TMEM86A, GMPPA, GLA, ATF6, ST8SIA6, SUOX, LRAT, COLGALT1, SMARCE1, BCL2L1, MYD88, HOGA1, POMGNT2, ALG11, MGAT1, TXNDC15, ACOX3, ALG12, MAP2K3, SLC8A2, PRUNE1, CRKL, SMPD2, NDUFB5, SMARCD1, WDR6, CNGB1, ATP5MC3, STAR, FRS2, CACNA1C, PAFAH2, NDUFB10, RAB2B, PLCD4, GLDC, PIPOX, RAPGEF3, NDUFC1, TRADD, MAN1A1, VDAC2, SORD, ATP1B4, CDA, TK1, GNS, GMDS, FTCD, FASN, TXNDC12, GPD1, ATP5PD, SIM2, CNR1, GATA4, TRIP10, AMD1, GPI, PRPS1, CDS1, PRDM2, ACOX2, ENTPD1, CACNA1F, COQ7, APOH, RELA, NAPRT, MSMO1, FUT8, GNPNAT1, OXCT1, PNPLA2, IDH3A, QRSL1, GPAT3, SARDH, TIRAP, SHMT2, SIRT4, PYGL, ABHD2, GLB1L, STT3B, PTPA, GNE, ALG14, FDFT1, RNPEPL1, GSR, PTDSS2, HSPH1, BCKDHB, HACD2, RNGTT, QDPR, ASPNAT, ACSS3, OGDHL, DHDH, INPP1, MINDY4, CRK, FGFR4, NDUFA10, MNT, PLA2G7, FKRP, EIF2AK3, TRPC6, GALNT7, ST6GALNAC5, PDE7B, RALA, KCNN4, CNGB3, SOAT1, EPHX2, FMO2, ELOVL2, ERN1, GALK2, PDE4D, RAPGEF1, PIGO, B3GNT2, MTMR2, PLA2G4F, PROCA1, HRAS, ALDH1A2, ARID1B, BLVRA, JUN, ADSS2, NT5E, GAPDHS, TM7SF2, ABCC3, POLR2G, BDH2, ECI1, NIPSNAP2, B4GAT1, PCSK9, LCT, PLA2G15, PPP3R1, P2RY1, PHGDH, CHPT1, PDE4C, RABGGTB, KLB, IDS, IDH1, SLC5A3, PAH, VAPA, PPP2CB, PIK3C2A, ITGB3, EPHA2, AGMAT, NOS1, RPTOR, R3HDM4, TDO2, OGT, CBLC, DPF3, GALNT1, UPP1, LRP1B, TSC2, ALDH6A1, GCNT4, PDHX, THTPA, HAAO, NIPSNAP1, SEPSECS, PDE4B, GNAI3, EZH2, KYAT1, CPT1C, PDE8B, AKT3, ASNS, GCLC, VDAC3, GCNT3, NR0B2, NME6, ASAH2, PCBD2, MOCOS, CEL, SCD, ST3GAL1, CERS2, HNRNPK, TSC1, NDUFA12, ACOT11, PKM, PIK3CB, ENTPD5, RALGDS, IDI1, ELK3, ATP2B1, UCK1, AGTR1, PLOD3, GUCY1A1, ATF5, PLA2G12B, PRKCZ, KMT2B, AGPAT3, PAK2, KCNN3, CTH, PTPN11, GPX7, LPGAT1, KHK, MYH7B, L3HYPDH, HMGCS1, SCLY, SETD5, HEXB, PRKAG3, PCCA, SLC5A9, FARP1, PRUNE2, SAT1, HAO2, CHPF, SLC4A3, DDOST, SRF, RRM2B, FGF19, ADSL, BCAT2, EDNRA, VEGFB, PPIA, SLC9A3, JAK2, PANK4, B4GALNT1, DHTKD1, GCLM, ACTA2, CPT2, ALDOC, IMPDH2, RIMS2, ATP5MC2, CD40, CACNA1D, RAB8B, LPAR5, DNMT3A, RAPGEF6, APOE, HMGCL, SLC8A3, ENTPD6, ATP5MF, B4GALT6, MGAT4A, GANAB, BPGM, CFTR, SDHA, SMARCC1, FOXO1, NUDT13, RGS2, NSDHL, HSPD1, DPYS, DPH6, GAB2, HYKK, ACMSD, LTA4H, POMT2, NPC2, AANAT, GUCY1A2, CREB3, SETD2, NR1H3, XYLT1, PYCR3, PIKFYVE, PIGL, TREH, MCCC1, PAPSS1, PLCD3, PLCE1, GCNT1, TRMT1, CERK, ISYNA1, MECR, PRKAG2, MAPK8, NDUFS1, RXRA, ITGAL, MEF2B, HEXD, MAPK14, GOT1, CAMKK1, TICAM1, CA5A, PGAP1, NCEH1, MST1R, PKP4, SLC27A5, SHC1, HSD3B7, CS, PFN2, DHFR, NDUFAF4, MMP9, TP63, AOC1, CHUK, DPM1, AGXT, GPX1, PIK3R6, SUCLA2, CREB5, ENPP6, PTEN, UAP1, CMAS, GRIN2B, SIPA1L2, SIPA1L1, SOCS4, MAGT1, SLC4A2, DGAT2, PCCB, RAB3B, KCTD3, UGDH, RHOA, CMPK1, MTAP, DHCR24, NDUFA3, MGAT3, C1GALT1, TYMP, RPN2, ATP6V0B, MAPK11, TNFRSF25, SLC4A7, PAK3, NT5M, GSTK1, LYPLA2, BBOX1, ELAVL1, NADSYN1, MLXIP, CERCAM, ATP6V0A2, MTTP, MOGS, PLD3, NDUFAF5, ADO, LPCAT1, FCSK, ME1, STARD3, NFE2L1, MDH2, NR1H2, NDUFS3, GUSB, PIP4K2A, FOS, PPP1R3C, MAP2K1, GCSH, PTPN2, AK8, PLA2G10, ACTB, IDUA, KL, PGLS, NMNAT1, TMEM86B, KDR, CDIPT, PMM2, PLPP3, ZC3H3, RAPGEF4, ASL, B4GALT1, KCNJ8, PRKAB1, RAC1, AZIN2, DPYSL2, DNMT1, ACSS2, HNF4G, MTHFS, ACER3, TGDS, IKBKB, CKM, NFATC3, CASP6, GAL3ST2, PPP2R3C, FKTN, PGK1, CTPS1, ITPK1, SI, HIBADH, GSS, G6PC3, GALE, GPAM, FOSB, PSPH, GLYR1, GMPS, INPP5A, B4GALT4, KCNMA1, GCDH, SMARCB1, CRTC2, AMPD2, ATP6V1E1, HYAL3, FOXO3, EIF4EBP2, ADCYAP1R1, ACSL1, ADK, SEPHS1, ABCG1, EXTL3, PRKAA2, NMNAT2, NDUFA8, AK3, ALG8, PRKAA1, PPP2R2D, NUDT12, MLST8, RASD1, LRP2, ARSI, PIGY, HTD2, HMGCLL1, CPT1B, ASS1, PLCG1, PTBP2, SETDB1, PPCS, MAN1B1, IVD, FGFR3, ATP6V1D, ATP6V1G1, AK1, CPB2, PHKG1, MAPK1, NPC1, RXRB, PTGES3, SLC10A2, ILK, GTF2IRD1, NDUFAF7, PPP1R3D, IMPA2, FUT7, PDE1C, ATP5F1A, PARD3, GADL1, DHODH, PIP5K1B, ALG5, GLYCTK, ABCC2, NAGK, KDM3B, NT5C3B, KIT, HDDC2, MLXIPL, SCARB2, ATP6V1F, DPYSL3, PIP4K2C, SGMS1, CALM2, GPT, LINS1, OGA, ARAP3, SLC2A4, PRPS2, RASSF1, PDXK, PIP5KL1, NFE2, CSAD, GLB1, PFAS, RASGRP3, PDE8A, LPIN1, PIGQ, PPARD, LPAR4, AKR1D1, PPIF, CSGALNACT2, INSR, PDE3A, GLO1, B4GALT5, MCAT, ACAT2, GCAT, ME2, ERO1B, UPP2, FGF2, EPRS1, SLC25A31, IMPA1, MYORG, GOT2, CHST10, SMPD1, PDE7A, PAK1, PIK3R2, EXT2, SHC4, GLUD1, NIT2, PDE6C, GALNT14, INPP5B, MAGI3, SOS2, CALM1, VASP, ULK1, HSPA4L, EPHX1, LCP2, PIGS, UGT8, GUCY2D, NUDT2, PPP1R3F, ADA2, VCAM1, ACER2, GAMT, LPAR1, INPP5D, MYL9, LDLRAP1, SQLE, PIGX, GPLD1, EVL, SUCLG2, PLA2G4A, NQO1, ANPEP, PHKG2, B4GALT2, EDNRB, APOA4, AGPAT2, EHMT1, NR1H4, MOCS1, STS, KMT2D, PNPLA7, ATP5PB, MYLK3, TAB2, HSD17B10, PDE5A, SIRT1, ATP5MG, DLD, KMT5C, ATP5F1E, HSPA8, DPM3, PPT2, ACADL, ATP6V0C, RAPGEF2, PIGG, PTPRF, RASD2, HADHA, GATA6, NEU1, GYS1, CAMKK2, ADCY4, DPF1, ACAA2, TPH1, PDE6D, HEXA, KTI12, NNT, P4HA2, PTGS1, COMT, ADIPOR2, SIPA1L3, GPAT4, FGR, ATP6V0D2, PPP2R5A, NCF4, MAPK3, TMED7, DDC, GAB1, TIGAR, SMARCA2, ACY1, SLC33A1, NFS1, GLS2, SDR42E1, EXTL1, VLDLR, QPRT, KITLG, S1PR2, FLT4, ETNK2, PCLO, SLC27A1, RPS6KA3, CARNS1, FAM3A, APBB1IP, MYH15, EEF2K, NUDT16, PIGH, GALNT2, PGM3, AFMID, LDHB, PFKP, SLC8A1, F2RL3, CCND1, ACO2, NANP, NGFR, B4GALNT4, PCYT2, YJEFN3, CAD, DNAAF10, NDUFS6, MAP3K6, DSEL, TEK, GAL3ST1, PLA1A, FMO1, MYH11, HACD3, ELOVL1, IRS4, CRPPA, PIK3CA, TBXAS1, HYI, DGLUCY, HADH, FYN, GNPDA1, GPC4, ITGA2B, BRAF, GRB2, CRLS1, HSP90AB1, RAC2, MYLIP, C1GALT1C1, KMO, MAP2K2, SMYD1, BID, DMGDH, GGCX, AGK, AKR1A1, PIGT, STIP1, NOS3, APOA1, XBP1, COXFA4, PTK2, HIBCH, NAGLU, PGM1, ST3GAL2, GALK1, RAP1GAP2, TPI1, DGKE, SLC4A4, PLCH1, CTSD, GALM, ACP5, LSS, FABP6, IMPDH1, RBKS, KCNN1, S1PR1, IRAG1, HDDC3, ADI1, GLS, ATP1A1, GNA13, MADD, RAB8A, PRTFDC1, IDH3G, ABCB1, ATP5PO, GDE1, GUCY1B1, B4GALT3, PLOD1, LDHD, GGT1, MEF2A, NDUFB2, NME4, PLD1, EIF2S1, GSTZ1, RAB11B, PGAM1, TUSC3, DEGS1, EFNA4, HSPA5, SHKBP1, PLN, GSTP1, ADRB1, EARS2, GPAA1, AASDHPPT, PRKACB, MTHFR
Column: 42003_2025_7493_MOESM2_ESM.xlsx-Supplementary_Data_for_Fig_3A-Features; 42003_2025_7493_MOESM2_ESM.xlsx-Supplementary_Data_for_Fig_3A-Gene_Symbol; 42003_2025_7493_MOESM2_ESM.xlsx-Supplementary_Data_for_Fig_3B-Features; 42003_2025_7493_MOESM2_ESM.xlsx-Supplementary_Data_for_Fig_3B-Gene_Symbol

Genes (192): PRKCQ, FAS, ATP1A3, SLC27A5, PPP2CB, PSPH, NDUFAF7, ADH1A, ELOVL4, FDFT1, MLXIP, SLC9A1, NCAPH, CAMK2A, ST6GALNAC2, LRP2, GPAT3, SLC27A2, ABCB5, SCP2, DGAT1, GLYCTK, CPT1C, ACADSB, PPP3CC, GBA2, GFPT1, GALK1, DOLPP1, KCNMB1, PTPRD, CYP1B1, GALNT6, APOB, CD40LG, PPP2R5D, FKBP5, ATP1B4, PCLO, HSD17B8, HSD11B1, MMP9, CERS2, PPP1R3B, CHKA, KL, HSP90AB1, GBE1, SC5D, GALT, POFUT1, ABCC2, POMT2, GPAT4, STIP1, CREB3, AQP3, SDSL, TRIB3, RENBP, PIK3R2, CACNA1D, PC, STS, ADCY8, CPA2, PLD1, PISD, APOA1, GNA12, TP63, MBOAT2, ENO3, RDH5, TLR4, HSPA8, PCYT2, AGPS, CYP8B1, PES1, SMPD1, RPS6KB1, HSPA2, GALNT5, GPD1, SLC5A3, ELOVL7, PLA2G2F, PFKFB1, GANC, ATP6V0D2, ALDH1A2, SLC9A4, PLOD2, FADS2, CYP3A5, GCK, RASD2, PAFAH1B2, INPP5K, TNFSF10, PROCA1, NOX1, TMEM86A, ETNPPL, BCHE, SLC51A, PTPRF, HSPA5, SIK3, ABCB1, DDIT3, B3GAT2, STAT2, HSP90AA1, FASLG, PMPCB, GAA, LRP1B, SOCS2, ENPP3, ADCY4, PLA2G10, CRK, ACSL4, RNF157, PSAP, ABCC8, CERS1, PGM5, ADPGK, KCNMA1, SLC4A5, IL6, MAP2K6, XBP1, POU2F3, MOGS, IDH3A, CALML4, POU2F2, ALDH9A1, NR0B2, PLPP5, GSK3A, TLR2, ANKRD31, ANGPTL3, HSD17B4, FOS, G6PC3, VAV3, SREBF1, ALDH2, PTBP1, ADCY9, GIPR, SMPD2, EPHX1, TBC1D4, INPPL1, PPP2R1A, MGAT4C, HACD4, CASP3, CPT2, VAV2, ERN2, PCSK9, PGP, ACOT8, DHDH, PLPP4, ALG13, RAB3A, GLB1L, NR1H3, PPP2R2D, GALM, SCD5, TMEM86B, CHKB, ACSBG2, IRF3, MAN2C1, SCD, SLC27A6, LBR, TIGAR, IRF7, RXRB, CYP24A1
Column: 42003_2025_7493_MOESM2_ESM.xlsx-Supplementary_Data_for_Fig_3C-gene

Genes (64): DHDH, ELOVL7, ABCB5, ATP1B4, PCSK9, LRP2, TKTL1, DDIT3, RDH5, GCK, ACADSB, CERS2, ACSS1, HACD3, CHKA, SMPD2, PPP1R3B, SLC9A1, PSPH, FADS2, EPHX1, PROCA1, IRF3, PSAP, KCNMA1, ALDH1A2, RNF157, CYP3A5, PLA2G10, FAS, AGK, HSD17B12, TRIB3, PISD, ATF5, ENPP3, GPD1, PLOD2, CAMK2A, CACNA1D, ENO3, ADCY8, GYS2, FABP2, ETNPPL, PRMT1, CHRM3, ALDH2, SLC4A5, GBE1, LSS, SLC27A2, NCAPH, MAPK13, SQLE, MAN2C1, NSDHL, PMPCB, GALK1, IDH1, ETNK1, NCEH1, ANGPTL3, ALG13
Column: 42003_2025_7493_MOESM2_ESM.xlsx-Supplementary_Data_for_Fig_3D-gene

Genes (42): PGM2L1, PDHB, PGAM1, PCK1, PKM, GAPDHS, G6PC3, ALDH16A1, ALDH7A1, PFKP, PGM5, AKR1A1, ENO3, ALDOA, ALDH3A2, ACSS1, GPI, GAPDH, ALDH1A2, ALDOC, ALDOB, ALDH2, PGAM2, ENO2, ACSS2, PGK1, PCK2, PGM1, GALM, PFKL, MINPP1, TPI1, ALDH1A1, DLD, DLAT, ALDH1A3, PGM2, GCK, BPGM, ALDH9A1, ENO4, LDHB
Column: 42003_2025_7493_MOESM2_ESM.xlsx-Supplementary_Data_for_Fig_7B-Geneid; 42003_2025_7493_MOESM2_ESM.xlsx-Supplementary_Data_for_Fig_7B-Gene_Symbol

Paper: PMC11725596
